Paper: PMC11173371
Gene lists read by software from the paper's tables and supplementary files (Rummagene). Names were converted to human gene symbols, whatever the organism studied; row order is not kept.

Column: ijo-65-01-05660.nxml-Table_I-Genea
Genes (8): GGTLC2, GGT6, LOC102724197, GGTLC3, GGT7, GGT5, GGT1, GGTLC1
